Paper: PMC10894266 (part 3 of 5)
Source: Rummagene, which extracts columns of genes from supplementary tables. Genes are given as human symbols even where the study used another organism, and not in the table's order.

Column: 42003_2024_5898_MOESM6_ESM.xlsx-Day4_genelist-gene_name
Genes (570): ABCA10, ABCA8, ACAT2, ACE, ADAM12, ADAMTS1, ADAMTS19, ADAMTS9, ADAMTSL1, ADCY1, ADCY7, ADGRG1, ADH1B, ADH1C, AFAP1L1, AFDN, AKAP19, AKAP6, AKR1C3, ALDH1B1, ALDH1L1, AMIGO2, AMOTL1, ANGPTL4, ANKRD29, ANO1, ANPEP, ANXA8, ANXA8L1, APCDD1, APCDD1L, APOBEC3B, APOD, AQP8, ARHGEF26, ARHGEF28, ARHGEF37, ARHGEF4, ARRB1, ARSI, ARVCF, ASTN2, ATP10A, ATP1B1, ATP9A, AVIL, AZIN2, B3GNT5, BACE2, BACH2, BDNF, BEND7, BFSP1, BHLHE41, BMAL2, BMP4, BMP6, BNC2, BSN, C10orf90, C1QL1, C6orf132, CABCOCO1, CABLES1, CACNA1C, CACNA1G, CACNG6, CACNG8, CALB2, CALHM5, CAPN6, CARD9, CAVIN2, CBLN2, CCDC136, CCDC141, CCDC80, CCN2, CCND2, CCNE2, CCR1, CD200, CD226, CD248, CDC25B, CDHR3, CDK14, CECR2, CELF2, CELSR2, CFD, CHCHD10, CHI3L1, CHN2, CHRDL2, CHST2, CHST7, CILP, CKB, CLEC3B, CLIC2, CLSTN2, CMKLR2, CNNM1, CNTN4, CNTN5, CNTN6, COL11A1, COL14A1, COL21A1, COL27A1, COL28A1, COL4A4, COL5A3, COL6A6, CPE, CPEB1, CSGALNACT1, CTSL, CX3CL1, CXADR, CXCL14, CXXC5, CYP51A1, DACT1, DACT3, DCHS2, DCLK2, DCN, DGKI, DHCR24, DHCR7, DHRS3, DIPK2A, DIRAS2, DKK1, DLX5, DOK5, DOP1B, DPM3, DPYSL3, DSE, DYSF, EFEMP1, EFNA5, EMB, EN2, ENAH, ENC1, ENPP1, EPB41, EPHA4, EPHA6, EPHB2, ERMP1, ERVMER34-1, ETV5, ETV6, EVA1A, F10, FABP4, FABP5, FADS1, FADS2, FAIM2, FAM20A, FANK1, FASN, FBXO32, FGF14, FGF7, FGFR2, FIBIN, FLI1, FMNL2, FMO2, FN1, FNBP1L, FOXC1, FOXC2, FOXL1, FOXP4, FREM1, FRMD5, FRY, FRZB, FST, FUT1, GAL, GAL3ST3, GALNT12, GAS6, GATA6, GCH1, GCNT1, GCOM1, GDF10, GDNF, GEM, GGT5, GOLGA8M, GPBAR1, GPC3, GPC4, GPC6, GPR183, GPR20, GRAMD1B, GRIN2A, GRIP2, H2AC6, HDAC9, HEG1, HIPK2, HK2, HLA-A, HMCN1, HMGCR, HMGCS1, HOXC8, HSD17B2, HSPB7, HTRA1, HUNK, ID2, ID3, IDI1, IGSF3, IL2RB, IL31RA, IL4R, IL6, IMPA2, INHBA, INSRR, IP6K3, IQGAP3, ISLR, ISM1, ITGA11, ITGA7, ITGB4, ITGB8, ITGBL1, ITPRIP, JAKMIP2, JCAD, KCNE4, KCNH5, KCNIP3, KCNJ12, KCNMB4, KIAA1217, KIAA1549L, KIAA1755, KLF4, KLHL23, KREMEN1, KRT18, L1CAM, LCP1, LDLR, LGALS2, LIMCH1, LIN7A, LIPA, LIPE, LMCD1, LMO3, LMTK3, LRATD1, LRRC32, LRRC61, LRRC9, LSS, LXN, LY6K, LZTS1, MACC1, MACF1, MAGEE1, MAGI1, MAN2A1, MAOB, MAP3K9, MAP6, MARCHF4, MB21D2, MCUB, MDFI, MDGA2, MEGF6, MET, MEX3B, MFAP4, MFAP5, MGAM, MGLL, MGP, MID1, MID1IP1, MMAB, MMP12, MMP3, MMRN1, MN1, MPP7, MRC2, MSMO1, MT2A, MTHFD1L, MTLN, MTSS1, MVD, MVK, MXI1, MYEF2, MYH10, MYH3, MYRF, MYZAP, N4BP2L1, NAALAD2, NALCN, NAV1, NAV2, NBPF14, NCAM1, NDRG2, NES, NFASC, NFIX, NGF, NID1, NNMT, NOTCH2, NOX4, NOXRED1, NPW, NPY4R2, NR1H3, NREP, NRP2, NTNG2, NTRK1, NTRK3, NUAK1, NXPH3, NXPH4, OAF, OCIAD2, OGFOD2, ORC6, OSTF1, OXTR, P2RX6, P2RY1, PACS1, PALLD, PCDH19, PCOLCE, PCSK9, PDE1C, PDE3B, PDE7B, PDLIM3, PDLIM5, PFKP, PGM2L1, PI16, PIEZO2, PIP5K1B, PKMYT1, PKP2, PLA2G4A, PLA2G7, PLA2R1, PLAU, PLCB4, PLCG2, PLEKHA6, PLEKHB1, PLK2, PLOD2, PLPP4, PLPPR4, PLS3, PLXDC2, PODN, POLQ, PPARGC1B, PPFIA4, PPFIBP1, PPFIBP2, PPP1R12B, PPP1R13L, PPP1R3C, PRDM6, PREX1, PRICKLE1, PRKAR1B, PRKCB, PRKD1, PRR15, PRUNE2, PSG1, PTCH1, PTGDS, PTGER2, PTGIS, PTH1R, PTPRD, PTPRN, QPCT, RAB11FIP1, RAB3B, RAB3IP, RAB42, RAB7B, RAI14, RAI2, RAMP3, RAP1GAP, RAPGEF4, RARB, RARRES1, RASL11B, RASSF2, RASSF9, RCOR2, RERG, RETREG1, RFLNB, RFTN2, RGCC, RGMA, RGS4, RGS7, RIMS3, RPL22L1, RPS6KL1, RRM2, RSPO1, RTN4R, RUNX1, RUNX2, S100A3, S100A4, S100A6, S1PR5, SALL4, SAMD10, SAMD13, SBSPON, SCAND3, SCD, SCG2, SCN4B, SCTR, SCUBE3, SDK1, SEL1L3, SEMA3A, SEMA3B, SEMA3C, SERP2, SERPINB9, SFRP4, SGK1, SH2D2A, SH3RF1, SHANK2, SIK1, SIRPA, SKA1, SKIL, SLC17A9, SLC19A2, SLC1A7, SLC22A23, SLC26A7, SLC2A12, SLC2A5, SLC2A6, SLC2A8, SLC35F2, SLC35F3, SLC37A2, SLC43A2, SLC49A3, SLC4A4, SLC67A2, SLC68A1, SLC9A7, SLCO4A1, SLFNL1, SMAD6, SNTB1, SNX30, SORBS2, SORCS2, SOX6, SPART, SPC24, SPIRE2, SPRED3, SPSB1, SQLE, SQOR, SREBF1, SRGAP1, ST3GAL5, ST3GAL6, ST6GALNAC3, ST8SIA1, ST8SIA4, STAC2, STAG3, STARD4, STK32B, STK40, SULF1, SVIP, SYNE2, SYT7, SYTL2, TBX18, TBXA2R, TFPI2, TGFBI, THBS1, TIMP1, TIMP3, TLCD4, TLR4, TMC1, TMCC3, TMEM215, TMEM26, TNFSF10, TPD52L1, TRIB2, TRIM47, TRIM63, TRPA1, TRPC3, TSC22D1, TSPAN12, TSPAN2, TUBA3E, ULBP1, USP2, USP54, VCAM1, VDR, VLDLR, VWA1, WNK4, WNT4, ZBTB18, ZFHX2, ZFHX4, ZFPM2, ZMAT1, ZNF185, ZNF367, ZNF681, ZNF726, ZNF853, ZSWIM4

Column: 42003_2024_5898_MOESM6_ESM.xlsx-Day6_genelist-Unnamed_0
Genes (309): ACSM5, ADAM12, ADAMTS17, ADAMTS19, ADAMTS9, ADCY1, ADCY2, ADGRG1, ADH1B, AFAP1L1, AKAP19, AKR1C3, ALDH1B1, ALPP, AMIGO2, ANKRD29, ANOS1, ANPEP, AP1M2, APCDD1, APOD, AQP8, ARHGEF26, ARHGEF3, ARHGEF37, ARHGEF4, ARRB1, ATP10A, ATP1B1, ATP6V0E2, ATP9A, ATRNL1, B3GNT5, BDNF, BEND7, BHLHE41, BLVRA, BMAL2, BMP4, BMP6, C1QTNF6, C6orf132, CABCOCO1, CABLES1, CACNG6, CACNG8, CALB2, CARD9, CASP1, CBLN2, CCDC122, CCDC136, CCDC80, CD200, CD226, CDKN1A, CECR2, CELF2, CELSR2, CFD, CHRDL2, CHST2, CITED4, CLDN7, CLIC2, CLSTN2, CNNM1, CNTN5, COCH, COL14A1, COL28A1, COL5A3, COL8A2, CSGALNACT1, CTSL, CXADR, DACT3, DCLK2, DCN, DIPK1B, DIPK2A, DKK1, DLX5, DNAH5, DPF3, DSE, EMB, EML1, EN2, ENC1, ENPP1, EPHA4, EPHB2, EVA1A, EXTL1, F2R, FADS1, FAIM2, FAM107B, FAM20A, FAM53A, FBN1, FGF7, FIBIN, FLI1, FMO2, FOXC1, FOXL1, FRMD5, FRRS1, FRZB, FST, GAB3, GAL3ST1, GALNT12, GAS6, GATA6, GCOM1, GEM, GGT5, GLIS1, GMNC, GNG7, GOLGA8M, GPC4, GPC6, GRAMD1B, GRIA4, GRP, HAS3, HDHD3, HMCN1, HMGCS1, HPSE2, HUNK, ID2, IDI1, IGSF3, IL4R, INHBA, INHBB, INSRR, IQCJ-SCHIP1, ITGA7, ITGB3, ITGBL1, JAKMIP2, KCNB1, KCNJ12, KCNJ2, KCNMB4, KIRREL3, KL, KREMEN1, KRT18, LDLR, LHCGR, LIPA, LMCD1, LMO3, LOC124903372, LRATD1, LRRC32, LXN, MAN2A1, MAP3K9, MAP6, MARCHF3, MCUB, MDFI, MFAP4, MFAP5, MGP, MID1, MMP3, MTHFD1L, MTSS1, MYEF2, MYH3, MYLK3, MYO7A, MYRF, NAALAD2, NALCN, NANOS3, NAV1, NBPF14, NDRG2, NFASC, NFIX, NGF, NID1, NKX3-1, NNMT, NOTCH2, NPW, NREP, NRP2, NTNG2, NTRK1, OSTF1, OXTR, P2RY1, PARP15, PCSK9, PDE1C, PDE3B, PDLIM3, PFKP, PHLDA3, PIEZO2, PIPOX, PKP2, PLA2G7, PLA2R1, PLAAT4, PLAGL1, PLAU, PLCG2, PLEKHA6, PLK2, PLPP4, PLPPR4, PNMA8B, PODN, PPP1R12B, PREX2, PRICKLE1, PRKAR1B, PRKD1, PRL, PRSS35, PTCH1, PTGIS, PTPRD, RAB11FIP1, RAB15, RAMP3, RARRES1, RASSF5, RASSF9, RCOR2, RETREG1, RGCC, RNF208, RSPO1, RUBCNL, RUNX1, S100A4, S1PR5, SCAND3, SCARA5, SCD, SCUBE3, SEMA6A, SERTAD4, SFRP4, SGK1, SH2D2A, SLC1A7, SLC26A7, SLC2A12, SLC2A8, SLC37A1, SLC9A9, SMAD6, SMN1, SNTB1, SOX6, SPRED3, SRD5A3, ST3GAL5, ST3GAL6, ST8SIA4, STK40, SULF1, SYN3, SYTL2, TBC1D8, TBX18, TCF23, TFPI2, TGFBI, THBS1, TIMP3, TLR3, TMCC3, TMEM26, TMEM38A, TPD52L1, TRIB2, TRPA1, TRPC3, TSPAN2, TSPOAP1, TUBA3E, TUNAR, ULBP1, USP2, VCAM1, WNK4, WNT4, ZFHX4, ZFPM2, ZMAT1, ZNF185, ZNF675, ZNF853, ZNF880

Column: 42003_2024_5898_MOESM6_ESM.xlsx-Day6_genelist-gene_name
Genes (309): ACSM5, ADAM12, ADAMTS17, ADAMTS19, ADAMTS9, ADCY1, ADCY2, ADGRG1, ADH1B, AFAP1L1, AKAP19, AKR1C3, ALDH1B1, ALPP, AMIGO2, ANKRD29, ANOS1, ANPEP, AP1M2, APCDD1, APOD, AQP8, ARHGEF26, ARHGEF3, ARHGEF37, ARHGEF4, ARRB1, ATP10A, ATP1B1, ATP6V0E2, ATP9A, ATRNL1, B3GNT5, BDNF, BEND7, BHLHE41, BLVRA, BMAL2, BMP4, BMP6, C1QTNF6, C6orf132, CABCOCO1, CABLES1, CACNG6, CACNG8, CALB2, CARD9, CASP1, CBLN2, CCDC122, CCDC136, CCDC80, CD200, CD226, CDKN1A, CECR2, CELF2, CELSR2, CFD, CHRDL2, CHST2, CITED4, CLDN7, CLIC2, CLSTN2, CNNM1, CNTN5, COCH, COL14A1, COL28A1, COL5A3, COL8A2, CSGALNACT1, CTSL, CXADR, DACT3, DCLK2, DCN, DIPK1B, DIPK2A, DKK1, DLX5, DNAH5, DPF3, DSE, EMB, EML1, EN2, ENC1, ENPP1, EPHA4, EPHB2, EVA1A, EXTL1, F2R, FADS1, FAIM2, FAM107B, FAM20A, FAM53A, FBN1, FGF7, FIBIN, FLI1, FMO2, FOXC1, FOXL1, FRMD5, FRRS1, FRZB, FST, GAB3, GAL3ST1, GALNT12, GAS6, GATA6, GCOM1, GEM, GGT5, GLIS1, GMNC, GNG7, GOLGA8M, GPC4, GPC6, GRAMD1B, GRIA4, GRP, HAS3, HDHD3, HMCN1, HMGCS1, HPSE2, HUNK, ID2, IDI1, IGSF3, IL4R, INHBA, INHBB, INSRR, IQCJ-SCHIP1, ITGA7, ITGB3, ITGBL1, JAKMIP2, KCNB1, KCNJ12, KCNJ2, KCNMB4, KIRREL3, KL, KLHL23, KREMEN1, KRT18, LDLR, LHCGR, LIPA, LMCD1, LMO3, LRATD1, LRRC32, LXN, MAN2A1, MAP3K9, MAP6, MARCHF3, MCUB, MDFI, MFAP4, MFAP5, MGP, MID1, MMP3, MTHFD1L, MTSS1, MYEF2, MYH3, MYLK3, MYO7A, MYRF, NAALAD2, NALCN, NANOS3, NAV1, NBPF14, NDRG2, NFASC, NFIX, NGF, NID1, NKX3-1, NNMT, NOTCH2, NPW, NREP, NRP2, NTNG2, NTRK1, OSTF1, OXTR, P2RY1, PARP15, PCSK9, PDE1C, PDE3B, PDLIM3, PFKP, PHLDA3, PIEZO2, PIPOX, PKP2, PLA2G7, PLA2R1, PLAAT4, PLAGL1, PLAU, PLCG2, PLEKHA6, PLK2, PLPP4, PLPPR4, PNMA8B, PODN, PPP1R12B, PREX2, PRICKLE1, PRKAR1B, PRKD1, PRL, PRSS35, PTCH1, PTGIS, PTPRD, RAB11FIP1, RAB15, RAMP3, RARRES1, RASSF5, RASSF9, RCOR2, RETREG1, RGCC, RNF208, RSPO1, RUBCNL, RUNX1, S100A4, S1PR5, SCAND3, SCARA5, SCD, SCUBE3, SEMA6A, SERTAD4, SFRP4, SGK1, SH2D2A, SLC1A7, SLC26A7, SLC2A12, SLC2A8, SLC37A1, SLC9A9, SMAD6, SMN1, SNTB1, SOX6, SPRED3, SRD5A3, ST3GAL5, ST3GAL6, ST8SIA4, STK40, SULF1, SYN3, SYTL2, TBC1D8, TBX18, TCF23, TFPI2, TGFBI, THBS1, TIMP3, TLR3, TMCC3, TMEM26, TMEM38A, TPD52L1, TRIB2, TRPA1, TRPC3, TSPAN2, TSPOAP1, TUBA3E, TUNAR, ULBP1, USP2, VCAM1, WNK4, WNT4, ZFHX4, ZFPM2, ZMAT1, ZNF185, ZNF675, ZNF853, ZNF880

Column: 42003_2024_5898_MOESM6_ESM.xlsx-Day8_genelist-Unnamed_0
Genes (240): ACAT2, ADAM12, ADAMTS19, ADAMTS9, ADH1B, AKAP19, AKR1C3, ALDH1B1, ANOS1, ANPEP, ANXA8, ANXA8L1, AP1M2, APCDD1, AQP8, ARHGEF26, ARHGEF4, ATP10A, ATP9A, B3GALNT1, BEGAIN, BEND7, BHLHE41, BMAL2, BMP4, BMP6, CABCOCO1, CABLES1, CCDC122, CCDC125, CCDC80, CCN4, CD200, CD226, CDH2, CFD, CHRDL2, CHRM4, CHST2, CLIC2, COL14A1, COL27A1, COL5A3, CSGALNACT1, CTSL, CYP51A1, DBI, DCLK2, DHCR24, DIPK1B, DNAH12, DNAJC22, DSE, EMB, ENAH, EPAS1, EPHA4, EPHA6, EPHB2, EYA1, F13A1, FADS1, FAIM2, FAM107B, FAM20A, FASN, FBXO32, FGF10, FGF14, FGF7, FGFR2, FIBIN, FLI1, FMO2, FOXC1, FOXL1, FST, GAL3ST3, GALNT12, GATA6, GEM, GGT5, GOLGA8M, GPC4, GPR150, GRAMD1B, GRIA4, GRP, HAS3, HKDC1, HMCN1, HMGCS1, HPSE2, HUNK, IDI1, IFNE, IGSF3, IL17D, IL33, INHBA, IQSEC3, ITGA7, ITGBL1, KCNE4, KCNJ12, KCNJ2, KCNMB4, KREMEN1, KRT17, KRT18, KRT23, KRT8, LDLR, LMO3, LMTK3, LOC124903372, LRRC32, LSS, LXN, LY6K, MAN2A1, MAP6, MDFI, MEGF6, MET, MFAP5, MGAM, MGLL, MGP, MID1, MMP16, MSMO1, MT1F, MTHFD1L, MTSS1, MVD, MYEF2, MYH3, MYOC, NAALAD2, NALCN, NAV2, NBPF14, NEGR1, NFASC, NFIX, NIPSNAP3B, NNMT, NOTCH2, NOVA1, NREP, NRP2, PARD6A, PCSK9, PDE1C, PDE3B, PDLIM5, PGM2L1, PIEZO2, PIPOX, PLA2G7, PLA2R1, PLAU, PLCB4, PLCG2, PLEK2, PLEKHA6, PLK2, PLN, PLPP4, PODN, PPP1R12B, PRKAR1B, PRKD1, PTGIS, PTPRD, RAB3IP, RAB7B, RAMP3, RAP1GAP, RARRES1, RASSF5, RASSF9, RPS6KL1, RSPO1, RUNX1, S100A3, S100A4, SCAND3, SCD, SCG2, SCUBE3, SEMA3C, SFRP4, SGK1, SLC1A7, SLC2A12, SLC35F2, SLC37A2, SLC4A4, SLCO4A1, SNTB1, SOAT2, SOX6, SRD5A3, SSPN, ST8SIA4, STARD4, STK40, SULF1, SYNE2, SYT16, SYTL2, TBC1D8, TGFBI, THBS1, TIMP3, TLCD4, TLR4, TMEM26, TMEM38A, TNNT2, TRPC3, TSC22D1, TSKU, TSPAN12, TSPAN2, ULBP1, VCAM1, VLDLR, WNK4, WNT4, ZBTB7C, ZFHX2, ZFHX4, ZFPM2, ZMAT1, ZNF185, ZNF853, ZNF880

Column: 42003_2024_5898_MOESM6_ESM.xlsx-Day8_genelist-gene_name
Genes (240): ACAT2, ADAM12, ADAMTS19, ADAMTS9, ADH1B, AKAP19, AKR1C3, ALDH1B1, ANOS1, ANPEP, ANXA8, ANXA8L1, AP1M2, APCDD1, AQP8, ARHGEF26, ARHGEF4, ATP10A, ATP9A, B3GALNT1, BEGAIN, BEND7, BHLHE41, BMAL2, BMP4, BMP6, CABCOCO1, CABLES1, CCDC122, CCDC125, CCDC80, CCN4, CD200, CD226, CDH2, CFD, CHRDL2, CHRM4, CHST2, CLIC2, COL14A1, COL27A1, COL5A3, CSGALNACT1, CTSL, CYP51A1, DBI, DCLK2, DHCR24, DIPK1B, DNAH12, DNAJC22, DSE, EMB, ENAH, EPAS1, EPHA4, EPHA6, EPHB2, EYA1, F13A1, FADS1, FAIM2, FAM107B, FAM20A, FASN, FBXO32, FGF10, FGF14, FGF7, FGFR2, FIBIN, FLI1, FMO2, FOXC1, FOXL1, FST, GAL3ST3, GALNT12, GATA6, GEM, GGT5, GOLGA8M, GPC4, GPR150, GRAMD1B, GRIA4, GRP, HAS3, HKDC1, HMCN1, HMGCS1, HPSE2, HUNK, IDI1, IFNE, IGSF3, IL17D, IL33, INHBA, IQSEC3, ITGA7, ITGBL1, KCNE4, KCNJ12, KCNJ2, KCNMB4, KLHL23, KREMEN1, KRT17, KRT18, KRT23, KRT8, LDLR, LMO3, LMTK3, LRRC32, LSS, LXN, LY6K, MAN2A1, MAP6, MDFI, MEGF6, MET, MFAP5, MGAM, MGLL, MGP, MID1, MMP16, MSMO1, MT1F, MTHFD1L, MTSS1, MVD, MYEF2, MYH3, MYOC, NAALAD2, NALCN, NAV2, NBPF14, NEGR1, NFASC, NFIX, NIPSNAP3B, NNMT, NOTCH2, NOVA1, NREP, NRP2, PARD6A, PCSK9, PDE1C, PDE3B, PDLIM5, PGM2L1, PIEZO2, PIPOX, PLA2G7, PLA2R1, PLAU, PLCB4, PLCG2, PLEK2, PLEKHA6, PLK2, PLN, PLPP4, PODN, PPP1R12B, PRKAR1B, PRKD1, PTGIS, PTPRD, RAB3IP, RAB7B, RAMP3, RAP1GAP, RARRES1, RASSF5, RASSF9, RPS6KL1, RSPO1, RUNX1, S100A3, S100A4, SCAND3, SCD, SCG2, SCUBE3, SEMA3C, SFRP4, SGK1, SLC1A7, SLC2A12, SLC35F2, SLC37A2, SLC4A4, SLCO4A1, SNTB1, SOAT2, SOX6, SRD5A3, SSPN, ST8SIA4, STARD4, STK40, SULF1, SYNE2, SYT16, SYTL2, TBC1D8, TGFBI, THBS1, TIMP3, TLCD4, TLR4, TMEM26, TMEM38A, TNNT2, TRPC3, TSC22D1, TSKU, TSPAN12, TSPAN2, ULBP1, VCAM1, VLDLR, WNK4, WNT4, ZBTB7C, ZFHX2, ZFHX4, ZFPM2, ZMAT1, ZNF185, ZNF853, ZNF880

Column: 42003_2024_5898_MOESM7_ESM.xlsx-fullAnnoDEpeaks-SYMBOL
Genes (1613): ABCA1, ABCA4, ABCB6, ABHD12, ABL2, ABR, ACAA1, ACACA, ACLY, ACOT11, ACOT2, ACOT7, ACOX1, ACOX3, ACSL1, ACTB, ACTL10, ACTL6A, ACTN1, ACTN4, ACTR1A, ACTR1B, ACTR5, ACVR1, ACVR2A, ADAM17, ADAMTSL4, ADARB1, ADGRA2, ADK, ADSS2, AFF2, AFG3L2, AGFG2, AGPS, AGRN, AHCY, AHDC1, AHNAK2, AIMP2, AIRIM, AKT3, ALDH1L2, ALDOA, ALG10, ALG12, ALKBH5, ALKBH6, ALKBH7, AMFR, AMN1, ANGPTL2, ANGPTL4, ANKLE2, ANKMY1, ANKRD10, ANKRD12, ANKRD50, ANKRD52, ANKRD54, ANKZF1, ANO9, AP2A1, AP2M1, AP4B1, AP4S1, AP5B1, APBB2, APLP1, APLP2, ARFGAP2, ARHGAP12, ARHGAP4, ARHGEF17, ARHGEF19, ARID1A, ARID2, ARID3A, ARIH2, ARL4A, ARL6IP1, ARL6IP4, ARMC5, ARMH1, ARMH4, ARVCF, ASCC2, ASF1B, ASIC3, ATAD3A, ATF1, ATF7, ATG16L2, ATOSB, ATP23, ATXN10, ATXN7L2, ATXN7L3, AUP1, AURKAIP1, AVEN, AXL, AZIN1, B3GALT5, B3GALT6, B3GLCT, B3GNT9, B4GALNT4, B4GALT1, B4GALT7, BABAM1, BAIAP2, BAMBI, BAZ1B, BBC3, BCAR1, BCL9, BCL9L, BHLHE40, BHLHE41, BICD1, BICD2, BICDL1, BICRA, BLCAP, BMAL1, BMF, BMPR1B, BMPR2, BNIP3L, BPNT2, BRAT1, BRD2, BRD3OS, BRF1, BRI3, BRIX1, BRMS1L, BRPF1, BSG, BTBD19, BTBD6, BTBD7, BUD13, BZW2, C10orf143, C11orf68, C11orf91, C17orf67, C18orf21, C19orf25, C19orf47, C19orf67, C19orf73, C1QL1, C1orf159, C1orf216, C22orf39, CABIN1, CACFD1, CACNA1H, CACNA2D1, CACTIN, CALML6, CAMKK1, CAMSAP2, CAMTA1, CAND1, CAPN10, CAPRIN1, CAPRIN2, CAPS2, CAPZB, CARD19, CARHSP1, CARM1, CARNMT1, CASK, CASTOR1, CBFA2T2, CBFB, CBL, CBX3, CBX4, CCDC200, CCDC34, CCDC6, CCDC9, CCDC92, CCDC97, CCDC9B, CCM2, CCNE1, CCNF, CCNYL1, CCSAP, CD248, CD320, CD82, CDAN1, CDC42BPA, CDC42BPB, CDC42EP1, CDC42EP5, CDCA4, CDCA7, CDK11A, CDK17, CDK19, CDK5, CDK5R1, CDK5RAP3, CDKAL1, CDKL1, CDKN2AIP, CDKN2C, CDKN2D, CEBPG, CELSR3, CEMIP2, CENPC, CENPM, CENPU, CENPX, CEP131, CEP41, CEP57L1, CERCAM, CERS2, CES4A, CFAP119, CFAP126, CFAP161, CFAP184, CFAP68, CFL1, CGB7, CGGBP1, CHD3, CHD7, CHD9, CHEK2, CHFR, CHIC2, CHKA, CHLSN, CHRAC1, CHRNB3, CHST2, CHTF8, CIC, CIPC, CIRBP, CISD2, CKAP2, CLDN14, CLEC11A, CLEC16A, CLIC4, CLK2, CLK3, CLPTM1L, CLXN, CMC2, CMPK1, CMTM4, CNNM2, CNNM3, CNNM4, CNOT3, CNOT6, CNOT8, CNTRL, COL16A1, COL1A1, COL4A1, COL4A2, COL6A1, COL7A1, COPG2, COPS8, COPS9, COQ10B, CORO1C, COX14, COX20, COX7A2L, CPEB3, CPSF4, CPSF6, CPXCR1, CREB1, CREB3L2, CREM, CRIP2, CRK, CRKL, CROCC, CS, CSK, CSNK1E, CSRNP1, CSRNP2, CSRP2, CTBP1, CTCF, CTDSP1, CTF1, CTNNA2, CTNNBIP1, CTNS, CTPS1, CTSL, CWC27, CWH43, CXXC5, CYTH2, DAB2IP, DAD1, DAG1, DAPK3, DAZAP1, DBP, DCAF15, DCAKD, DCBLD2, DCXR, DDA1, DDHD1, DDX21, DECR2, DEDD, DEGS1, DENND2B, DENND4B, DESI2, DGAT1, DGCR8, DGKH, DHCR7, DHFR, DHRS3, DHTKD1, DIABLO, DIP2A, DIP2C, DIPK1A, DISP2, DIXDC1, DLC1, DLG1, DLG4, DMAC1, DMAC2L, DMPK, DMTF1, DNAAF3, DNAJA3, DNAJB1, DNAJB2, DNAJB5, DNAJC21, DNAJC3, DNAL4, DNM2, DOCK6, DOK4, DOT1L, DPP3, DPP8, DPT, DPY19L1, DPYSL5, DRAP1, DROSHA, DSE, DSEL, DUSP12, DUSP3, DUX4, DVL3, DYNLT4, DYRK1A, DYRK3, DZIP1, DZIP1L, E2F1, E2F2, E2F3, E2F4, ECHS1, ECSIT, EDEM1, EDN2, EDNRB, EEA1, EEF2KMT, EEIG1, EEIG2, EFHB, EFHD1, EFNA3, EFR3B, EGLN2, EHBP1L1, EHD1, EHD2, EIF1, EIF1AD, EIF2AK1, EIF3H, EIF5A, EIF5A2, ELF2, ELK4, ELL, ELL2, ELMO2, ELN, ELP2, EMD, EMILIN1, EMP1, ENSA, ENTREP3, EP400, EPHB3, EPOR, ERC1, ERCC1, ERF, ERG, ERMAP, ESRRA, ETS1, ETV3L, EVI5L, EVL, EXOC1L, EXOC5, EXOC8, EZH2, F2, F2RL1, FAAP20, FADS2, FAM117B, FAM120AOS, FAM161B, FAM168A, FAM168B, FAM174C, FAM177A1, FAM193A, FAM20C, FAM220A, FAM222A, FAM3A, FAM53A, FAM76A, FAM86B1, FANK1, FAR1, FARP2, FARS2, FARSB, FASN, FBF1, FBLN2, FBLN5, FBRS, FBXL12, FBXL19, FBXL20, FBXO11, FBXO24, FBXO6, FDPS, FER, FGFRL1, FIZ1, FKBP2, FKBP5, FLNA, FLYWCH1, FLYWCH2, FMN2, FMNL3, FMR1, FNDC9, FNTA, FOS, FOSB, FOXJ2, FOXK1, FOXM1, FOXN3, FOXO3, FOXP4, FPGS, FSTL1, FSTL3, FTL, FXR2, FZD7, FZD8, G6PC3, GAB1, GABPA, GADD45B, GALR3, GANC, GATAD1, GATAD2A, GATAD2B, GCDH, GCLM, GCSH, GET4, GGA3, GGNBP2, GID4, GIPC1, GLI2, GLIS1, GLIS2, GLIS3, GLYR1, GMEB2, GMPPB, GMPR, GNA13, GNAI2, GNB2, GNG4, GNG5, GNG7, GNGT2, GNPTAB, GOLGA1, GOLM2, GPC1, GPN2, GPR107, GPR108, GPR132, GPR137B, GPR146, GPR84, GPRC5A, GPX4, GRAP, GRAPL, GRM2, GRN, GRSF1, GSPT1, GSTZ1, GTF2A1, GTF2E2, GTF2I, GTF2IRD1, GTPBP1, GUCD1, GZF1, H1-0, H2AZ2, H3-3A, H3C11, HAAO, HABP4, HAPSTR1, HCN3, HDAC4, HDAC6, HDGFL2, HDIP1, HDLBP, HEATR1, HECTD4, HERC2, HERC3, HEY1, HEYL, HINFP, HIP1, HIVEP2, HMBS, HMG20B, HMGA2, HMGN1, HNRNPAB, HNRNPC, HNRNPD, HNRNPF, HNRNPH1, HNRNPK, HNRNPL, HNRNPR, HNRNPUL1, HOOK2, HOPX, HOXA9, HP1BP3, HS3ST3A1, HS6ST1, HSD11B1L, HSD11B2, HSPA13, HSPA8, HSPB1, HYLS1, ICE1, ICMT, ICOSLG, ID1, ID2, ID3, ID4, IDH2, IDI1, IFI35, IFITM2, IFT122, IFT140, IGF1R, IGFBP7, IKZF2, IL11, IL12RB1, IL1RAP, ILKAP, INAFM1, INCA1, ING5, INKA1, INO80, INPP5A, INPPL1, INSIG1, INSR, INTS10, INTS3, INTS9, IPO13, IPPK, IQSEC1, IRAK1BP1, IRF2BP1, IRF2BP2, IRF2BPL, IRS1, ISCA2, ISOC2, ITCH, ITGAV, ITGB1, ITGB1BP1, ITGB3, ITPK1, ITPR1, ITSN1, IZUMO4, JAK2, JMJD8, JPH3, JPT1, JPT2, JRK, JUNB, KANK2, KANSL1L, KANSL2, KAT6B, KAT7, KAT8, KBTBD2, KCTD11, KCTD7, KCTD9, KDM1A, KDM1B, KDM2A, KDM2B, KDM3A, KDM4B, KDM4C, KDM6B, KDM7A, KHDRBS1, KHK, KHSRP, KIAA0232, KIAA0930, KIAA2013, KIF13A, KIF22, KIF5A, KLF10, KLF11, KLF13, KLF16, KLF2, KLF3, KLF4, KLF6, KLHDC2, KLHDC3, KLHL18, KLHL21, KLHL22, KLHL24, KMT2B, KMT5A, KMT5C, KPNA1, KPNB1, KRAS, KRCC1, L3MBTL3, LAP3, LARGE1, LARP1, LARP4B, LARS1, LARS2, LCA5, LCOR, LCORL, LDHA, LDLRAD4, LEMD2, LEMD3, LENG8, LEPR, LETMD1, LGALS1, LIG1, LIMK1, LIMS1, LIN7B, LIX1L, LLGL1, LMBR1L, LMNB1, LMNB2, LMTK3, LPCAT1, LPCAT3, LPIN2, LPXN, LRCH1, LRCOL1, LRIG1, LRP1, LRP12, LRP6, LRP8, LRRC37A, LSM14A, LSM14B, LTBP2, LTBP4, LTO1, LUC7L2, LYSMD1, MACIR, MACO1, MAD1L1, MADD, MAFG, MAFK, MAN1C1, MAN2A1, MANF, MAP2K1, MAP2K3, MAP2K7, MAP3K20, MAP3K4, MAP4, MAPK1, MAPKAPK2, MARCHF2, MARCHF3, MARK4, MAZ, MBD3, MBD6, MBOAT1, MBOAT2, MCMBP, MED13L, MED26, MEF2D, MEGF9, MELK, MEMO1, MEOX1, MESP1, MET, METTL26, MEX3B, MEX3D, MFAP4, MFN2, MICAL3, MICALL1, MICALL2, MICU2, MIDN, MIER1, MIER3, MIGA2, MIIP, MIPOL1, MLEC, MLF2, MLLT1, MMP17, MMP20, MMS19, MNT, MOB3A, MOB4, MOSPD2, MOSPD3, MPV17L2, MRAS, MRC2, MROH6, MRPL2, MRPL38, MRPS6, MRTFA, MSL2, MTCH1, MTCL1, MTHFD2, MTMR12, MTSS2, MTX2, MUS81, MXD4, MYADM, MYH9, MYO1D, MYORG, MZT2B, NAA38, NAA80, NAB2, NABP2, NAGA, NANOS3, NAP1L1, NAPA, NBEAL1, NBPF8, NCKAP1, NCOR2, NCR2, NDFIP1, NDRG1, NDRG2, NDRG3, NDUFAF3, NEMF, NEMP1, NEUROD2, NFATC1, NFATC2IP, NFE2L1, NFIA, NFIL3, NFKB2, NFKBIA, NFKBIZ, NHERF2, NINJ1, NIPA2, NKX6-2, NLRP1, NMB, NMNAT3, NOC2L, NOCT, NOX4, NPRL2, NPTX1, NPTXR, NQO1, NR4A1, NRBF2, NRDC, NRDE2, NREP, NRSN2, NSD2, NSD3, NSUN4, NT5C2, NT5DC2, NTMT1, NUB1, NUBP2, NUCKS1, NUP153, NUP85, NUTF2, NXN, NXT1, OCEL1, OCRL, ODAD1, ODAD3, ODC1, ODF2, OLFM2, OLFML3, OPA3, OR2V2, OR4C46, ORAI1, ORC2, OSBP, OSBP2, OSBPL11, OSBPL2, OST4, OTUD3, OTUD5, OTUD7B, OTULINL, P3H1, P4HA2, PABPN1, PAF1, PAFAH1B1, PAIP2B, PALLD, PAQR4, PARP11, PARP16, PBX3, PC, PCBP2, PCBP4, PCNP, PCNX1, PDAP1, PDE4DIP, PDE6D, PDE7A, PDE7B, PDE8A, PDF, PDGFRA, PDHB, PDLIM4, PDLIM7, PDPK1, PDXK, PDXP, PEMT, PFDN5, PFKM, PFN1, PGAP2, PGM2L1, PGP, PHF12, PHF13, PHF2, PHKG2, PHLDB1, PHLPP1, PHPT1, PHRF1, PHTF2, PI4KB, PIAS4, PIERCE2, PIGP, PIGQ, PIGU, PIGV, PIK3R3, PIM1, PIM3, PIN1, PIP5K1A, PISD, PITPNC1, PJA2, PKN2, PKNOX1, PLAG1, PLCD1, PLCG1, PLCL1, PLEC, PLEKHA1, PLEKHA3, PLEKHG2, PLEKHJ1, PLEKHO2, PLET1, PLK3, PLOD2, PLPPR2, PLSCR3, PMAIP1, PMEPA1, PMM1, PNMA1, PNPLA3, POC1A, POGZ, POLD4, POLM, POLR1A, POLR1G, POLR2I, POLR3K, POP7, POTEA, PPCDC, PPFIA3, PPFIBP1, PPM1B, PPM1K, PPP1R13L, PPP1R14B, PPP1R2, PPP1R3E, PPP2R5C, PPP2R5E, PPP3CA, PPP4R3A, PPP6R1, PPP6R3, PRAF2, PRELID3A, PRIMPOL, PRKAB2, PRKACA, PRKACB, PRKAG1, PRKAR2A, PRKCI, PRMT1, PRMT2IP, PROCR, PROSER3, PRPSAP1, PRR12, PRR14, PRRC2B, PRRT2, PRRX2, PSD3, PSMD14, PSMD8, PSPH, PTBP1, PTBP3, PTDSS2, PTK7, PTMA, PTP4A1, PTPN12, PTPRM, PUF60, PURA, PUS1, PUS10, PUSL1, PWWP3A, PXDN, QKI, RAB11B, RAB11FIP3, RAB1B, RAB22A, RAB26, RAB32, RAB3A, RAB40B, RAB40C, RAB6A, RAB8A, RABIF, RABL6, RACK1, RAD23B, RALB, RALBP1, RALGAPA2, RALY, RANBP9, RAP2B, RAPH1, RARA, RBBP7, RBM14-RBM4, RBM15B, RBM4B, RBPJ, RCL1, RCOR1, RCOR3, REEP3, REEP5, REEP6, RER1, REXO1, RFX2, RGL1, RHBDD1, RHEB, RHOT1, RIMOC1, RIPK1, RNF103, RNF126, RNF130, RNF19A, RNF213, RNF214, RNF215, RNF24, RNF41, RNF44, RNH1, RNLS, RNPS1, ROCK1, ROGDI, RPL13, RPL24, RPL35, RPL7, RPS16, RPTOR, RPUSD1, RRAGC, RRAS, RRBP1, RSF1, RSU1, RTN3, RTN4, RUMY2, RUMY4, RUSC1, RWDD1, RWDD2A, RWDD4, RYBP, S1PR1, SALL4, SAMD1, SAMD11, SAMD4B, SAP130, SARAF, SART1, SART3, SAXO5, SBF1, SBNO1, SCAF1, SCAF11, SCAF4, SCAF8, SCARB1, SCG2, SCRIB, SDC3, SDHAF1, SDHC, SDK1, SEC11C, SEC31A, SEC61A2, SEC61B, SEH1L, SELENOM, SEMA3C, SEMA4B, SEMA6C, SEMA6D, SEMA7A, SEPTIN10, SEPTIN2, SEPTIN9, SERP1, SERPINE2, SERPINH1, SERTAD1, SERTAD2, SERTAD3, SETD3, SF3A1, SF3B2, SFN, SGF29, SGIP1, SGPL1, SH3PXD2A, SHARPIN, SHF, SHOC2, SIK1, SIN3A, SIPA1, SIRT1, SIRT2, SIRT3, SIRT6, SIVA1, SIX2, SIX5, SKI, SKIDA1, SKIL, SLAIN2, SLBP, SLC16A1, SLC17A5, SLC1A4, SLC22A4, SLC25A10, SLC25A22, SLC25A32, SLC25A37, SLC25A39, SLC26A6, SLC27A1, SLC28A1, SLC2A4RG, SLC30A1, SLC35A3, SLC35E2B, SLC39A1, SLC39A10, SLC39A13, SLC44A1, SLC66A1, SLC7A6, SLC9A8, SLC9B1, SMAD2, SMAD3, SMAD6, SMAD7, SMCO1, SMCR8, SMG1, SMG6, SMG9, SMIM29, SMPD3, SMTN, SMURF2, SMYD3, SNAP23, SNCAIP, SNX3, SOCS2, SOCS3, SOS2, SOX12, SP1, SP3, SP4, SPAG7, SPARC, SPAST, SPATA20, SPATS2, SPECC1, SPECC1L, SPEN, SPG21, SPHK2, SPIN1, SPIN4, SPIRE1, SPMIP2, SPPL3, SPRY4, SPSB1, SPTAN1, SPTY2D1, SRCAP, SREBF1, SRF, SRP68, SRRM3, SSC4D, ST3GAL2, ST6GAL2, STAM2, STARD5, STARD7, STARD9, STAT2, STIL, STIM2, STING1, STK33, STK36, STK39, STK40, STMN3, STMND1, STN1, STRN, STT3B, STX3, SUGP2, SUPT16H, SUV39H1, SWSAP1, SYDE2, SYNE1, SYPL1, SYT7, SYTL2, SYTL3, SZRD1, TAB2, TACC1, TACC3, TADA2B, TAF10, TAF8, TAGLN, TANC2, TAOK2, TAPT1, TAX1BP3, TBC1D10B, TBC1D16, TBC1D22A, TBC1D5, TBCC, TBK1, TBL2, TBX3, TC2N, TCF3, TCFL5, TCP11L1, TDG, TDRKH, TEAD3, TEDC1, TEF, TEKT3, TENT4A, TENT5B, TET3, TEX44, TFAP4, TGFB1, TGFBR1, TGIF1, TGM2, THAP11, THAP12, THAP8, THRA, THRAP3, TIAL1, TICAM1, TIGAR, TIMM13, TLE2, TM2D2, TM9SF1, TMA7, TMBIM1, TMBIM6, TMCC2, TMED1, TMED2, TMEM11, TMEM127, TMEM129, TMEM18, TMEM200B, TMEM201, TMEM217, TMEM222, TMEM237, TMEM254, TMEM266, TMEM268, TMEM39B, TMEM50B, TMEM87B, TMEM91, TMTC4, TNFRSF12A, TNPO1, TNRC6A, TNS2, TNS3, TOB2, TOE1, TOM1L2, TONSL, TOP1, TOR1A, TOR2A, TP53BP1, TP53INP2, TPM1, TPM2, TPRN, TRAF2, TRAF7, TRAPPC3, TRAPPC6A, TRDMT1, TREH, TRIM13, TRIM28, TRIM3, TRIM41, TRIM45, TRIM47, TRIO, TRIOBP, TRIR, TROAP, TSC22D1, TSC22D2, TSKU, TSN, TSPAN12, TSPAN14, TSPAN17, TSTD2, TTC3, TTC31, TTL, TTLL12, TTLL4, TUBA1A, TUBB4B, TUBB6, TUFM, TXN2, TXNL1, U2AF2, UAP1, UAP1L1, UBAC1, UBAP2, UBASH3B, UBE2B, UBE2D2, UBE2G1, UBE2J2, UBE2K, UBE2S, UBE2Z, UBE3C, UBE4B, UBIAD1, UBL4A, UBN2, UBR5, UBTD2, UBTF, UGDH, ULK1, UPF2, UQCC5, UQCR10, UQCR11, UQCRC1, USF2, USP12, USP22, USP3, USP31, USP34, USP42, USP49, USP9X, USPL1, UVRAG, UVSSA, VAC14, VAPB, VASN, VCAN, VCL, VDAC1, VDAC2, VKORC1L1, VMAC, VOPP1, VPS26C, VPS28, VPS35L, VRK3, WARS1, WASHC4, WDR1, WDR82, WDR86, WDTC1, WEE1, XPO1, XPOT, YIF1B, YJU2, YPEL1, YPEL5, YRDC, YTHDF1, YWHAH, YY1, ZBED4, ZBTB14, ZBTB2, ZBTB20, ZBTB39, ZBTB42, ZBTB45, ZBTB46, ZBTB5, ZBTB8B, ZC3H11A, ZC3H6, ZCCHC24, ZDHHC17, ZDHHC24, ZDHHC4, ZDHHC5, ZDHHC7, ZDHHC8, ZFAND2A, ZFAND3, ZFHX3, ZFP36L2, ZFPM1, ZIM2, ZKSCAN5, ZMIZ1, ZMIZ2, ZMYM2, ZMYND19, ZNF148, ZNF157, ZNF219, ZNF230, ZNF251, ZNF264, ZNF276, ZNF33A, ZNF34, ZNF341, ZNF367, ZNF385A, ZNF395, ZNF414, ZNF423, ZNF436, ZNF438, ZNF444, ZNF469, ZNF48, ZNF517, ZNF521, ZNF555, ZNF564, ZNF592, ZNF621, ZNF623, ZNF641, ZNF653, ZNF668, ZNF672, ZNF688, ZNF69, ZNF697, ZNF703, ZNF704, ZNF713, ZNF740, ZNF768, ZNF77, ZNF775, ZNF778, ZNF787, ZNF8, ZNF839, ZNF846, ZNF92, ZNRD2, ZNRF2, ZRANB1, ZSCAN5A, ZSWIM5, ZSWIM6, ZYX
